Source: Rummagene, which extracts columns of genes from supplementary tables. Genes are given as human symbols even where the study used another organism, and not in the table's order.

Genes (6): MPP1, MPP2, MPP3, MPP4, MPP7, PALS1
Column: 41598_2024_79970_MOESM1_ESM.docx-3-Panel

Paper: PMC11611917
